Paper: PMC13233569
Gene lists read by software from the paper's tables and supplementary files (Rummagene). Names were converted to human gene symbols, whatever the organism studied; row order is not kept.

Column: mmc4.xlsx-Main_Group-Unnamed_6
Genes (456): TUBA1C, EDNRB, NQO1, TFAP2A, BAMBI, MT-ATP6, CRABP2, S100A13, BEX3, MAP3K20, MIMS2, XBP1, CHMP1B, AZGP1, YBX3, COL4A2, CXXC5, UBA2, S100A9, CRACR2B, KRT18, TACSTD2, PGLS, CXCL8, NDUFB2, PLAUR, HES4, MFGE8, HSPA1A, SYPL1, PAWR, CD24, LHFPL6, PDCD6, HMGA1, DBI, ACTA2, TYROBP, EZR, MAP1B, SELENOK, CPE, KCNK1, TFF3, CYCS, CRYAB, CD151, BTG1, ENAH, CYRIB, TFPI, HES1, MT-ND3, CCL5, ERLIN2, ATP6V1G1, LPP, ACTG1, STARD10, RAB21, ELF3, MT-ND4, CLDN3, SELENOP, SCOC, TRPS1, NPC2, TSPAN13, HILPDA, CTSD, KRT7, TSTD1, CDKN1A, CCL2, COL6A2, EIF3H, ANKRD30A, EIF1B, RHOB, COXFA4L3, MICOS13, HLA-DPA1, PFN1, CD74, WFDC2, NUDT8, SPDEF, MUCL1, PRSS23, CTSC, APOE, SBDS, ARHGDIB, NHERF1, RNF213, SLC25A1, MIF, TMSB4X, ABRACL, ENSA, MBNL1, HIPK2, HMOX1, PBX1, CRISPLD2, ASPH, TCEAL3, MYC, ESF1, PERP, CD52, H2AJ, MAL2, LSM3, EDN1, CCND1, RAD21, ANXA3, MGST1, UBE2V2, ANXA5, CAPN2, NDUFS2, GGCT, CBR3, CAVIN1, STC2, COTL1, IFI27, SEC11C, ID3, MDK, GAPDH, MORF4L2, FTL, LYPLA1, SNRPB2, GABARAPL1, HLA-DRB1, MGP, ENO1, RGS5, SELENOH, GPI, HSP90AA1, TFF1, UQCRQ, ACTR2, AKAP13, TNFRSF12A, MARCKS, ADAMTS9, RTF2, DDX21, CTSL, PNRC1, TYMP, B2M, PCMT1, HLA-C, ADAMTS1, RRBP1, KLF9, EFNA1, ARPC2, MGLL, JPT1, CRIP1, CHD1, SCD, TM4SF1, IER3, TSC22D3, SMIM22, S100A11, MAT2A, AGR3, GLIPR1, BIRC3, SLC25A37, BNIP3L, S100A10, RB1CC1, MYL6, HSP90B1, TMA16, TCAF1, FKBP11, AKAP12, PDSS2, HSPD1, GRN, ODC1, CEBPB, TMSB10, SRP9, TCIM, NPW, STK17A, KRTCAP2, DYNLL1, BZW1, S100A6, CREM, CLDN7, PDK4, ARHGAP29, ZNF217, GOLM1, FXYD3, PRDX4, CRIP2, IFITM3, TSC22D1, TMED2, UBB, CKLF, MT-ND5, PALLD, FNBP1L, SFN, UBE2H, TCEA1, DCPH1, TPM4, TFAP2C, SGK1, SOCS3, PNP, TBC1D9, LRBA, PSAP, TAGLN2, SPINT2, ARHGEF35, SELENOM, HLA-DRA, CMSS1, HLA-DPB1, TUBA4A, S100A16, LDHA, BTG2, KRT19, GOLGB1, RHOC, MYH9, PLPP3, NDUFB9, CXCL2, SPARCL1, GNAI2, KRT81, LMO4, KCNE4, SH3BGRL3, MUC1, CSTB, IQGAP1, FXYD5, TCEAL4, PHLDA2, TMED5, LAPTM5, DNAJB1, TIMP3, KRT23, PRKAR1A, GNAS, EMP2, STK4, SLC39A6, NDUFA13, CAV1, C1orf21, COL4A1, PSMB9, SOX4, GATA3, GSTM3, TNFAIP3, SLC12A2, YBX1, MSN, CFLAR, DAAM1, SRGN, CYBA, MYL9, ALCAM, ZKSCAN1, SYTL2, EGR1, ATP1B3, CTSB, HLA-A, SMIM14, PPP1R15A, EPS8, NDUFB4, IL32, PPDPF, GPRC5A, RGS1, HSPA1B, ARL6IP5, S100A14, GSN, IER2, AREG, CREB3L2, PDGFRB, TINCR, GUK1, CTNND1, RAB25, DNAJB9, MTHFD2, DYNLT1, LBH, SMS, PTPRC, ATP1B1, RBPJ, SPINT1, MYL12A, GEM, AXL, PPP2R5C, PMEPA1, CDH1, C11orf96, COX6C, MT1A, ACTB, ZFHX3, CST6, S100P, FLNA, CXCR4, SSBP1, CTSZ, ADAMTS4, YWHAH, SPTSSA, JUP, AGR2, EMP3, ISG20, SDC1, CCN1, ANXA2, TNNT1, GADD45B, CALD1, CEBPD, LRRFIP1, PTPN1, NUDT4, TUBA1A, SAA1, CST3, TPM2, GTF2H5, PRSS8, DSP, ITM2B, HERPUD1, EIF4EBP1, ARID5B, MRPL15, S100A4, LMCD1, PHLDA1, SCGB2A2, CALML5, P4HB, CYB5A, ANAPC11, MEF2C, CLDN4, MYL12B, CLU, NR3C1, KRT8, SSR4, ZFP36L2, EVA1B, SERINC2, CKB, P4HA1, ERO1A, RGS10, HLA-B, MT2A, CAPG, MLPH, PGK1, NAMPT, MAGED2, HEBP2, EPPK1, IGFBP7, SARAF, BLVRB, ELL2, TIMP1, CDCP1, EFHD1, TXNIP, ACTN1, CALM1, IFRD1, SEC61G, ANXA1, CLIC3, MYO6, LGALS3, ADIRF, QRSL1, IGFBP5, PRKAR2B, HSPB1, BNIP3, TAGLN, EPAS1, VIM, RAB11FIP1, GIPC1, GNB2, PRLR, MT-ND6, EPCAM, HCST, DSTN, USP53, PLIN2, ZEB2, VDAC1, RAC1, LDHB, IFI16, SERHL2, ESR1, AP1S1, EIF4A3, IL6, MTRES1, RPL8, HLA-E, DDIT4, MARCKSL1, TFG, NSD3, COL18A1, EIF1

Column: mmc6.xlsx-Figure_5E-Unnamed_6
Genes (702): PSMF1, ARPP19, S100A6, CCPG1, HLA-DRB1, CDC42, KRT8, NFKB1, CREB3L2, ACSL1, ARFIP1, EIF1B, SF3B1, NAMPT, PPP1R12C, PILRB, RANBP1, FASN, COMMD3, HIF1A, ABRACL, PDIA3, CCDC59, CREB5, CDKN1A, EEF2, RWDD1, KCNMA1, CYP24A1, TRIO, ANKLE2, CMSS1, PKM, COA3, REEP5, SNRPD3, ITGA2, PAPSS1, PRNP, REX1BD, EFHD1, CKB, MYO1B, EIF1AX, TPM1, ANKRD30A, DDIT3, ACAA1, AGR3, RNF114, PLIN2, RNF11, RTCB, PPID, FOSL2, HES4, EIF3H, WAC, GAB1, PMP22, MRFAP1, CFLAR, COPA, ARPC2, TOB1, DYNLL1, ZNHIT1, GTF2A2, NME3, ATP5MC3, VAPA, DDX18, ADD3, EMP2, SNRPG, CASP4, CARHSP1, UQCRFS1, SERPINA1, C1QC, BCL9L, UQCR11, HSP90AA1, MARCKS, RASEF, CNFN, MAPK6, SYTL2, PDZK1IP1, ZNF703, BHLHE40, UBE2S, GNL2, RB1, MAP2K3, TNNT1, RPL36A, VDAC1, BEX3, SBDS, PUM3, C11orf58, FBL, ANXA3, MTHFD2L, SSBP4, WDR1, TSPAN14, SSB, NDUFV3, ARL4C, PSMD11, GPSM3, TMEM181, SERP1, CST3, CALR, GLO1, ARID1A, USP53, NBPF14, NOM1, PRPF38B, TNFAIP8, DHCR24, MPC2, SNRPB2, JUND, MAP3K8, UBC, EGFL7, PNRC1, PTPRK, MYH9, POLR2J3, HNRNPA1, PDCD10, RPS2, NFE2L2, EIF4A3, UAP1, SKIC8, ACTR10, SERTAD2, STARD10, NAA20, RPS17, CRB3, TMEM50B, KIF5B, CNN3, GPNMB, SERINC2, SRSF7, RBM8A, ANAPC10, NUCKS1, LIMS1, PPIF, VCP, NPM1, THOC7, ICAM1, COX6B1, ANXA5, PSMD12, RPL38, RNF7, MBNL1, NOSTRIN, PFDN2, LPIN1, CD53, PDLIM4, NIP7, ATP5F1D, ADIRF, DSG2, TC2N, FYTTD1, RAB9A, CD83, BLOC1S6, SDCBP, KLK11, TACSTD2, DAG1, LITAF, CCL3, UQCRB, ZNF148, CTNNBIP1, TOMM22, RTN1, GART, MSRB2, FTH1, TSC22D1, ASNS, IL6ST, ELF3, SQOR, HLA-B, CEBPB, SELENOT, FOXO3, PTP4A2, POT1, CALD1, CD74, NOP53, ITM2B, GADD45B, EIF5A, BZW1, ETS1, TGOLN2, KRTCAP2, MT-ND6, LY6E, RPS29, RAB27B, RPS15A, GAL, PRSS23, CLDN4, TLE1, CALM1, CAPN1, ZNF766, SSR2, CMIP, VAMP8, STX12, TUBB4B, CHCHD5, PEA15, FTL, SELENOP, GPRC5A, PPP1R18, CAV2, BID, PRMT2, SLC39A14, TMC5, UBE2E3, COX6C, GLA, LRP10, GNG5, JPT1, PCYOX1, VSIG2, PTPRC, SERTAD3, CYB5A, GJB3, MED30, LYRM2, KLHDC10, SUMO1, HNRNPDL, TUBA1C, H1-0, BZW2, PITPNB, SCP2, LGALS1, GCC2, CTSD, IPO7, TXNL1, PDCD4, VAV3, UTP23, FGFR1, ARID1B, SF3B5, PABPC1, FKBP4, PAWR, ERGIC2, NARS1, CCL28, TM4SF1, ATP6V0D1, SDC4, HERC4, RAB13, LDHB, ERG28, EEF1D, MGP, ARPC1A, COX7A2, MT1X, ADM, RAP1A, MGST1, ECI2, LRRFIP1, COX20, ANP32B, TOMM40, HLA-DRA, TPR, RPL31, PHB1, MTIF3, RHOA, TOMM20, NDUFS8, HNRNPA3, TRA2B, UGCG, ERRFI1, ACTN1, DSC2, ZC3H15, ATP1B1, BASP1, RNF130, MUCL1, GSTP1, CPOX, SCGB3A1, ZFP36L1, EIF6, NBEAL1, DBI, KCNK6, TMX2, BNIP3, CDC50A, MIDN, ST3GAL1, CFL1, SFT2D1, MRPL4, RBMS1, DRAM2, AKNA, NIT2, DNAJC2, ANKRD36C, GSN, SNCG, IL1RN, EFNA1, CYP4Z1, PPIL4, EPPK1, FAM162A, DAAM1, MAGOH, APP, PCMT1, BCLAF1, SHOC2, TLNRD1, BBX, ANXA4, DST, IFI6, STAT3, CHPT1, H4C3, GUK1, FAM114A1, SRGAP1, NABP1, TCEAL4, EIF3A, U2SURP, PTP4A1, LYPD3, TPGS2, SFRP1, TGFB2, LMO7, NDUFA5, CDCP1, CTSV, KARS1, SLC25A37, SPINK8, PGM3, WDR13, UBN2, YWHAB, TULP4, SRSF9, KLF5, KRT81, TBC1D9, SNRPB, EIF4A2, GPX4, ARFGEF3, PIM3, MRPL55, TNFAIP3, CRYAB, MPHOSPH6, ELAPOR1, ENAH, PFKFB3, RTN4, MAT2A, EIF5B, SLC7A1, BCL10, PTMA, HNRNPK, SLC40A1, CAPZA2, MYDGF, IDI1, SORD, TSPYL1, CREG1, PDE4DIP, ATP5F1C, TUBA1A, CLIC3, SRSF11, PGM2L1, LMAN2, FLNA, PTMS, ANXA2, ACTR1A, CMTM6, CTNND1, HLA-DPB1, GINM1, RPS19, PNKD, ARID5B, CLIC4, TTC1, NDUFB11, GSTO1, DNPEP, ENSA, QSOX1, ALOX15B, PTGR1, DNAJB1, DENR, ZFYVE16, MTHFD2, CLDN12, MS4A6A, MT1E, LAMTOR2, STMP1, MT-ND4L, PNO1, THBS1, SEC61B, UTP18, NFIA, PMAIP1, OSBPL1A, CTSA, EIF3K, CEBPD, PDCD5, ELL2, TIMP3, EIF3M, CYCS, TUBB2A, TMEM167A, CP, SRP19, MT-ATP8, NPTN, RSL24D1, CHMP2A, PSMA1, CS, MDK, CYC1, HNRNPU, UBE2H, MTERF2, NRDC, SH3BGRL3, HLA-DPA1, MTUS1, CTSC, PRELID1, WTAP, SEC61G, DEGS1, DNAJC1, HSBP1, STC1, RAD23B, NFKBIE, ATP13A3, ARRDC2, BCAP31, CIB1, RAP2C, ANXA1, CD46, ETS2, MISP, CCN1, VPS29, OLA1, PTPRS, CCDC34, TFDP2, UQCC2, TAP1, ACBD3, CST6, GRPEL1, DNAJA2, CCNG1, BCAS2, PAK2, IER3, PABPN1, NME1, PNN, S100P, EIF3L, CD44, CTSB, NOTCH2, RPL4, PLAUR, TSNAX, KRT18, TNFSF10, NOL7, YBX1, TSPAN13, MPV17L, SNX9, UGDH, FN1, AMD1, CCL20, ENC1, DLG1, ZBTB20, GALNT3, AZGP1, RHOB, RPL22L1, EIF4H, FXYD5, PALLD, TBCB, ATP5PB, ZNF652, CAV1, LPP, TCAF1, OSTC, TAF1D, OAZ1, HNRNPM, SH3GLB1, MOB1A, TNFRSF11B, HNRNPAB, SNX5, CCDC71L, ARFGAP3, CIRBP, DCTN6, SGK1, TNFRSF18, RTN4IP1, RAB1A, PRDX6, PPP2R5E, PRPF40A, XRN2, AARD, DICER1, CXCL16, TRPS1, ARHGAP18, CSTB, PSMA2, HSPD1, RCN1, SPAG9, COXFA4L3, RPL10A, VIM, TIMP1, DESI2, C19orf33, CCT8, GPBP1, HSPB1, MSN, ATXN10, HLA-C, RPL34, COMMD1, MRPS33, TNFAIP2, PPA1, NDUFA6, HSP90AB1, ACADM, ITGB6, SUMF1, LTF, TXNDC17, S100A13, C19orf53, STOML2, PSTPIP2, ATOX1, HLA-A, PIP, SOD2, EIF4G2, DCUN1D5, RPL35, RAB14, DEPP1, CTSL, EIF3I, CCND1, SAT1, HNRNPF, SNRPF, TNRC6B, UQCRH, SLC16A1, NFKBIZ, CLEC7A, MALSU1, QPRT, SEPHS2, NIPSNAP2, EIF5, SFPQ, IFNAR1, SULF2, DUSP14, SWAP70, SEC63, IFRD1, AP2S1, ALCAM, S100A8, NSFL1C, RPS27, ATP5IF1, RO60, CCDC50, PSAP, RAB4A, KPNA2, ETF1, MT2A, RRP7A, CLSTN1, INHBA, SERPINB9, C1QBP, RND3, RPS18, MOB4, RBCK1, NDUFV2, DSP, ATL3, CLIC1, PSMB5, HERPUD1, CXCL3, NQO1, CD24, GSTM3, H3-3B, MAFB, SSBP1, KRT15, PRP4K, BTG2, POMP, COA4, MIF, LDHA, LURAP1L, TP53I11, RPS5
